Paper: PMC12108477
Source: Rummagene, which extracts columns of genes from supplementary tables. Genes are given as human symbols even where the study used another organism, and not in the table's order.

Column: antioxidants-14-00503.nxml-Table_1-Gene_Name
Genes (6): CDH2 PYCARD GAPDH CDH1 NLRP3 ACTA2
